Gene lists read by software from the paper's tables and supplementary files (Rummagene). Names were converted to human gene symbols, whatever the organism studied; row order is not kept.

Genes (7): DLX5, EGF, FGFR2, FGFR3, ITGA2, MSX1, TGFBR2
Column: 12929_2023_920_MOESM1_ESM.docx-0-Possible_target_mRNA_of_PUM2
Caption: the RNeasy kit (Qiagen, Valencia, CA, USA), according to the manufacturer’s instructions. Total RNA (**1**)  Additional file 1: Method. Flow cytometry, Isolation and cultivation of rat andmouse bone marrow-derived MSCs, RNA sequencing analysis. Fig. S1. Preparation of PUM2 mutant lacking the RNA-binding domain. Fig. S2. Point mutation of the GFP/DLX5 mRNA 3’-UTR construct at 319 to 321 nt, 328 to 331 nt, and 348 to 351 nt. Fig. S3. In vivo fluorescence imaging to monitor AAV9 injection. Fig. S4. Knockdown of PUM2 in MSCs increases the ALP-positive cell population. Fig. S5. The effect of fibrin glue gel on the self-regeneration ability of rats with calvarial defects. Fig. S6. Detection of immune cells in transplanted sites of xenograft human MSCs by immunohistochemistry. Fig. S7. Western blot analysis using a human-specific vimentin antibody. Fig. S8. Effect of Pum2 knockdown in MSCs isolated from rat bone marrow. Fig. S9. Analysis to find potential RNA targets that can interact with PUM2 during MSC osteogenesis. Table S1. List of 3’-UTRs for human DLX5, FGFR3, EGF, MSX1, ITGA2, FGFR2, and TGFBR2. Red-colored letters mean PBEs with the exact sequences, and blue-colored letters mean PBEs with possible binding motifs. Table S2. List of primers used in the present study. Table S3. siRNAs used in the current study

Paper: PMC10122812
